Paper: PMC10124006
Gene lists read by software from the paper's tables and supplementary files (Rummagene). Names were converted to human gene symbols, whatever the organism studied; row order is not kept.

Column: 13059_2023_2925_MOESM8_ESM.xlsx-Table_S6-WNT_associated_genes-Geneid
Caption: targets to exert WNT-promoting effects, we studied the WNT-associated genes (listed in Additional file **8**)  Table S6. WNT associated gene list
Genes (88): WNT2B FGF9 TCF7L2 FZD7 LGR4 GSK3A JAG2 WNT5A CSNK2B WNT3A CSNK1A1 PPARD LBH DKK1 NANOG CSNK2A3 SOX17 WNT7B DVL1 DKK3 FZD8 WNT8A WNT16 FZD6 BMP4 JAG1 WNT1 CDH1 CSNK1G3 FZD4 FZD3 SALL4 WNT8B FZD10 CSNK1E LRP6 CDC37 LGR6 WNT9B ID2 BTRC WNT9A RSPO4 RSPO1 TCF4 LGR5 SOX9 CTNNB1 FZD9 TERT DVL3 BCL9 WNT10B GSK3B SOX2 RSPO3 WNT7A WNT10A WNT6 RUNX2 APC CD24 FN1 DKK2 PITX2 WNT11 AXIN2 CSNK1D RSPO2 MYC CSNK2A2 WNT3 CD44 CSNK2A1 FZD1 LRP5 FGF18 WNT5B LEF1 TCF7 DKK4 DVL2 FZD5 WNT2 PORCN FZD2 SMO WNT4
